Paper: PMC10154874
Gene lists read by software from the paper's tables and supplementary files (Rummagene). Names were converted to human gene symbols, whatever the organism studied; row order is not kept.

Column: CAS-114-2189-s002.docx-0-Gene_Symbol
Caption: than 0.25‐fold in the PD0325901‐treated tumors in comparison with the vehicle‐treated tumors, respectively (Table **S1**)  Table S1 The genes upregulated or downregulated by PD0325901 treatment  Click here for additional data file
Genes (12): TUBA4A, KRT16, MYBPH, JAG2, LFNG, CLU, EGR1, TOX2, LDLR, ANXA8L1, SPRY2, LY6D
